Gene lists read by software from the paper's tables and supplementary files (Rummagene). Names were converted to human gene symbols, whatever the organism studied; row order is not kept.

Genes (8): POLE TCF7L2 APC SMAD4 NRAS TP53 MSH2 KRAS
Column: 41586_2026_10705_MOESM3_ESM.xlsx-Table_S4-Unnamed_1

Genes (54): ANXA1 CSTA SLC2A1 COL7A1 FRMD6 HSP90AA1 FLNA KRT15 KRT19 SPRR1B LDHB SCEL S100A2 CD109 MT1B CAV1 KRT7 CD44 CAP1 MT1F KRT13 AHNAK2 CST6 F3 SLITRK6 SEMA3C DDIT4 GPR87 GJB5 LY6D AQP3 PTPN13 KRT6C MT2A SACK1A MT1A KRT17 DHRS9 MTSS1 CAST SPRR3 KRT6A EMP1 MT1G MT1H YBX3 KRT6B MT1X ANXA2 KRT5 GAPDH MT1E ITGA3 PKP1
Column: 41586_2026_10705_MOESM3_ESM.xlsx-Table_S11-Unnamed_1

Genes (98): F11R CGN GBP3 EZR CEACAM5 PLAUR TM4SF1 INAVA C19orf33 FLNB ITGA2 SPINT1 ITPRID2 SMAD3 COL17A1 CDKN2B JUP DDR1 TMBIM1 KLK10 MYH14 TSPAN3 AHNAK PRSS22 DSG2 LAMA3 PDZK1IP1 STK24 PINK1 CD59 TSPAN1 LAMC2 LRP10 RRAS CDA SNX9 SLC44A4 PTPRH EMP1 AHNAK2 TJP3 ITGB1 RIOK3 TMPRSS2 ITGB4 ANXA11 GJB3 FA2H CRB3 CEACAM1 MYOF CXCL16 GPRC5A SERINC2 ITGA3 PCDH1 DUSP5 KRT80 SLPI B4GALNT3 TINAGL1 BAIAP2L1 USP53 CLIC3 UGCG PLEC ERO1A CD55 ARFGAP3 MXD1 SLC2A1 CAMK2N1 RHOF MUC13 TIMP2 SEMA3B MISP CDCP1 SLC6A8 ADAM9 LAMB3 EFNB1 CYSTM1 LIPH B4GALT1 TMPRSS4 SDCBP2 PPP2CB CD68 LMO7 PPARD HEBP2 RNF103 BMP2 CYP3A5 TNFRSF21 PTK6 EPS8L1
Column: 41586_2026_10705_MOESM3_ESM.xlsx-Table_S11-Unnamed_2

Genes (292): NCAPG VRK1 HMMR HAUS4 RFC3 DIAPH3 SLFN13 WWTR1 DLGAP5 TUBB MYBL2 CDC7 EXOSC2 CEP55 TIMELESS LYSMD2 KIF18B PRR11 HAUS5 KCNN4 NUP85 RAD51AP1 RAD18 CDC6 MCM8 IQGAP3 MORC4 KIF2C ZNF704 ANLN TTPA ZC3H7B PGM2L1 CASP12 CDC45 TXNDC16 DCAF12L1 SEMA4D INCENP NFATC2 ZNRF3 MARCKS ZBTB16 TRAIP CKLF CDK2 MBD4 CCP110 RAD54L POLI FGR TOPBP1 NUF2 ESPL1 NEUROG3 NUP133 SGO2 CHTF18 AURKB KIF18A ATIC LRR1 MTHFD2 BLM CBX6 E2F1 FEN1 CYP39A1 SLC12A2 TAF4B CNN3 WDR76 AURKA BAG2 POLE2 RAD51 DNAJC18 NIN KNL1 CENPI QTRT1 POLR1E BRCA1 SCML2 KNTC1 BBS7 CLSPN TACC3 CENPA NAP1L1 PSMC3IP SLC1A5 SPC24 CCDC14 BUB1B PAICS PCK2 NEMP2 TRIP13 CENPU GEMIN5 GEN1 TPX2 PLK4 SLC16A12 MPHOSPH9 CKAP2L CKS1B TMEM107 SKA2 ALMS1 SPDL1 RAD54B MDN1 EXO1 AQP4 RAD51C SMC2 CENPF PPAT STING1 CEP192 KIF20B SLC7A5 PUS7 UHRF1 POLE CEP41 IFITM3 NCAPG2 NCAPH SPAG5 PSIP1 TIMP3 RASA3 PFAS DACH1 PRIM1 CDCA7L DUT MELK GINS2 UNG BARD1 UTP15 DNMT1 KBTBD6 CEP76 FAM111A PLK1 RRP1B KIFC1 CENPN POLD1 ESCO2 MYB GINS3 PIP4K2B KIF24 PBK AEN KLHL23 TBC1D4 MCM5 GEMIN4 CDCA2 MCM4 ADGRL1 RRP15 TSPAN12 KIF11 DCTD FIGNL1 POLA1 RPUSD2 SKA1 DCK ATAD2 TK1 CCNA2 CDCA5 CENPP LIG1 FANCB TCF19 PRIM2 LMNB1 TRIM68 NEIL3 RPA2 CENPE EXOSC8 DNAH11 PALB2 RACGAP1 E2F7 HEMGN RCC2 DEPDC1 QSOX2 NUSAP1 ATAD5 SHCBP1 ANKRD26 RRM1 DUS4L ZNF473 CMTR2 MYC DUSP7 ZNF367 CEP97 NRM MTBP SKA3 SGO1 CCNE1 GTSE1 CELSR2 DKC1 TRIM37 FADS1 DYNC2I2 HMGA2 NDE1 NDC1 TMEFF1 BCKDHB CCDC18 UBE2T NSL1 RBBP6 TBC1D19 DTL ASF1B BUB1 CHEK1 FOXM1 GLS2 SYCE2 RUMY1 NEK2 BCL7A GSTCD PCLAF NUP210 DNA2 RRM2 HAUS6 ZBTB25 SEMA3C NCAPD2 CCNF RPP40 CTPS1 WDHD1 MASTL LYAR WDR35 ZNF275 ZWILCH PPP1R26 NEXN ILF3 MCM2 MCM7 ZMYND19 CHAF1B LAMC1 TIPIN PRC1 KIF4A XRCC2 IGF1R ERCC6L MCM3 TLR2 SLC7A2 SETDB1 DSN1 DDX11 HELLS CCBE1 ASPM CLCA4 TUBE1 MTFR2 PRKD3 GINS1 ZRANB3 SIVA1 KIF22
Column: 41586_2026_10705_MOESM3_ESM.xlsx-Table_S11-Unnamed_3

Genes (98): PSORS1C1 LEMD1 VGLL1 SLC25A25 FBXL13 MAPK3 HTR2C SFTA2 PAEP KLK5 GJB3 DISP2 KRT17 SEMA4B GABRP COL17A1 MAGI2 MYBPC1 ANXA3 KCNJ16 NGRN LINGO1 RNF39 LAMB3 DDR1 PNPLA2 CLSTN2 LMO7 CTSE SPINT1 KRT6B NXF3 BAIAP2 SLC2A1 MSLN C1orf116 HOXA4 GAS6 SERPINB5 RIN1 KLK10 SACK1A SEZ6L2 S100A2 GSTA1 COLEC10 PRPH SNX24 SCNN1A GDPD3 FBXL14 HOXB8 CAPN12 MID1IP1 EPS8L1 KLK11 SLC20A1 SLC67A1 PPL ITGA3 KLK6 KCNN4 FXYD4 WFDC3 RHBDL2 KRT19 LAMA3 PLA2G10 MMP7 TACSTD2 GSTA2 KLK7 TNFRSF21 RIPK4 LAMC2 KCNK3 VSIG2 NALF1 CAMK2N1 FLRT1 EPHA2 RHOD SCGN RIMBP2 KRT80 PRSS22 MROH6 TM4SF4 ZNF185 GPRC5A KLK8 SLPI EXOC7 KRT6A RASAL1 SCEL C19orf33 H2BC21
Column: 41586_2026_10705_MOESM3_ESM.xlsx-Table_S11-Unnamed_4

Genes (106): CFDP1 PLAC8 SERINC2 SLC26A2 HSD17B2 SLC51B CTSA GDA MUC13 SMIM22 CA2 TMEM171 SRI EMP1 PRSS1 ANPEP GPA33 SLC26A3 LYPD8 CLCA4 LSR CA4 SPINT2 AGPAT2 TAC1 TMEM150B SDCBP2 PRSS3 LGALS3 CYP3A4 ST14 CDHR5 KRTAP13-2 NDRG1 CLDN3 GUCA2B EPCAM AQP7 GUCA2A KRT8 GPRC5A EFCAB5 HPGD TMEM37 CDHR2 ENTPD8 MYPN CLDN4 TMEM45B GCNT3 KRT18 CYSTM1 TRIM31 CLDN23 RETSAT MALL AMN CYP3A5 TST RHOC FABP1 SPATS2L NLN KRTAP13-4 CYP3A7 SPINT1 PDZK1 TJP3 GNA11 PEX26 SECTM1 MYO15B KRTAP13-1 C11orf86 SLC5A11 ASS1 SFN KRTAP13-3 CDA C19orf33 ELF3 SLC15A1 CLDN7 TMIGD1 KRT20 PIGR MYH14 PRSS2 EFNA1 SLC44A4 AOC1 AQP8 MISP SLC6A8 PPP1R14D DUOX2 PRAP1 FXYD3 PKIB TSPAN1 COXFA4L3 CYP3A7-CYP3A51P TMEM54 LAMB3 MS4A12 CES2
Column: 41586_2026_10705_MOESM3_ESM.xlsx-Table_S11-Unnamed_6

Genes (61): PLCE1 ABCA1 AP2A1 KCTD3 BRCA2 TIAM1 ABCF3 CDK5RAP2 LHPP SSH2 MYNN TRRAP DROSHA KIF3A HMGXB4 ZDHHC14 TUBGCP3 RFX6 TSEN2 CACNA1A SMG6 PANK2 GRK5 PAX6 SUPV3L1 S100PBP OSBPL8 C2CD2 GCLC CHGA ENOX2 DDX11 CD44 CADPS MET KIF20A PEG3 NR4A1 GNAO1 SAXO6 PPAT EPHB4 TPH1 RUVBL2 SNAP25 BECN1 FBXW11 ZBTB48 UNC13B MCTP2 FBXO38 NUP85 DNAAF10 CSRNP1 NUF2 NOTCH1 ATL1 PTPRG RAB23 TMEM43 PTGFRN
Column: 41586_2026_10705_MOESM3_ESM.xlsx-Table_S11-Unnamed_7

Genes (5): BCL11B ASCL2 AXIN2 LGR5 LRIG1
Column: 41586_2026_10705_MOESM3_ESM.xlsx-Table_S11-Unnamed_9

Genes (97): PRXL2A RBP1 AKAP12 HSPA2 RASSF6 MMP11 TUBB2B SCNN1A ITPR2 IRAG2 REP15 TM4SF1 RHOB ELAPOR1 HPCAL1 SMAD9 FOXA2 NECTIN1 SPINK1 AZGP1 TFF3 SERPINA1 H1-0 KRT19 IGF2 KLF6 ITGB8 DNAJC12 AKR1C3 ADM NKD1 DLL1 GPRC5A IFI6 GUCA2A PMEPA1 PCSK1N TSC22D1 NREP DPYSL3 COL9A3 CDKN1C PLK2 MEX3A MLLT11 MARCKSL1 RAB26 IFI27 MFAP2 FHL2 PRSS22 FBXO2 TM7SF2 HSPB1 TUBA1A TENT5A AREG ZNF503 PLEKHB1 TEAD2 CHD6 MMP7 PERP PHLDA1 TNFRSF12A LRRC26 MDK SOX4 CXCL8 PHLDA2 ANXA13 FN1 PROX1 F10 ZNF91 KLK1 SMOC2 HOXA10 DST NOTUM PCBP4 TACSTD2 PRAP1 WFDC2 GDF15 PLCG2 CXCL12 TMEM176A KRT17 CST3 DACH1 BEX3 KLF4 CLDN3 IL13RA1 CLDN4 RASD1
Column: 41586_2026_10705_MOESM3_ESM.xlsx-Table_S11-Unnamed_10

Genes (100): RRM2 CCNB1 TROAP CDCA3 PLK1 HJURP HMMR DEK KIF11 KNSTRN TK1 NEK2 TUBA1C NUP37 SMC4 ASPM PIMREG HMGN2 CDC20 SGO1 SGO2 GINS2 CDK1 TTK UBE2T MCM7 CENPA CCNB2 DEPDC1 PRR11 GGCT CENPW CDCA8 ARL6IP1 CKS2 CDC25C KPNA2 CEP55 NOX1 CDCA2 CCNA2 ANLN RNASEH2A RANBP1 HSPD1 PBK DLGAP5 GAL ASF1B TUBB KIF2C TOP2A H2AZ1 KIF18A NUSAP1 AURKB CKS1B CKAP2 HMGB3 MYBL2 TUBA1B KIF20A MAD2L1 TUBB4B KIF23 AURKA CENPE BORA CEACAM6 DTYMK SMC2 CCNF H4C3 GTSE1 HSPE1 CENPF CDKN3 KIF20B NUF2 BUB1 HMGB1 TPX2 PCNA FABP5 KIFC1 SPC25 ECT2 BIRC5 PCLAF UBE2C HMGB2 ZWINT PTTG1 NCAPG PRC1 SACK1D MKI67 KIF18B RACGAP1 ARHGEF39
Column: 41586_2026_10705_MOESM3_ESM.xlsx-Table_S11-Unnamed_11

Genes (58): PLK1 KIF23 TLR1 CDCA3 GTSE1 NEK2 PARPBP PRC1 CDKN3 CDC20 GJB3 CEP55 MELK KIF22 SPC25 KIF20B PSRC1 KIF14 PIF1 CDKN1B KIF18A KIF20A TPX2 PRR11 AURKA EFCAB11 SLC28A3 CRYM DDIAS CENPA CCNA1 GSDMC OSCP1 MIS18BP1 CCNB2 ARHGEF39 PCSK6 CENPE KIF2C NRARP BUB1 TROAP BORA SHCBP1 CENPF ALPP CCNB1 HMMR KIF18B KNSTRN CDC25B CDC25C CKAP2 CKAP2L ANLN CCNF ASPM DLGAP5
Column: 41586_2026_10705_MOESM3_ESM.xlsx-Table_S11-Unnamed_12

Genes (141): POMC PSTPIP1 SRRM3 CTNNA2 KCNB1 UCN3 NEUROG3 CLPS GNAI1 RAB3C MMP2 STMN4 BSN PLPP4 NPTX1 SYP JCAD RUNDC3A SUCNR1 KCNK3 SCN3B SCGB1D2 IFITM5 CDH22 SPANXN5 SORCS3 SGCD IGF1 SPINK6 HDAC9 INSM1 PEG10 VGF BMPER ENPP3 KIF19 FGFR1 TMEM198 PRICKLE1 KIF5C AMBN MGAT4C RTN1 SEMA3D GNG11 PLPPR4 ASPRV1 LRRC53 ADAM23 RSPO2 ADGRG2 SSTR2 RFX6 PTPRZ1 GRIK2 NPPC PAX4 GDF10 TUBB1 ENPP2 FAM181B PLSCR5 NKX2-5 ISM1 MYO3B SLC18A2 XKR4 KRT71 RAB3B ASCL5 SGMS2 NTM AP3B2 KCNB2 CHGB MOXD1 KRT27 STMN2 CPLX2 TPH1 MORC1 PRL ZBED2 SERPINB2 MMP24 ERLN COL1A2 ZEB1 PCDH15 SCG2 NSMCE3 EPHA3 SYT6 ENTPD3 HEY1 CNPY1 TBC1D23 CPE NEUROD1 DLX1 CALY DKK3 CSRNP3 CHGA LIX1 PCSK1N CACNA2D1 LOXL2 AKAIN1 SUSD2 SCG3 EYA2 SP9 VIT CRYBA2 SCAMP5 PPFIA2 NOX3 SYT4 KCNIP4 UNC80 ANGPT1 FST FEV CACNG2 KIF1A SST TUBA1A CNIH2 ENAM LDB2 DSG4 NGFR TUBB2B PCOLCE2 NKX2-2 CHST8 MFAP4 HOXC5 TAC1 KRT34
Column: 41586_2026_10705_MOESM3_ESM.xlsx-Table_S11-Unnamed_13

Genes (316): SYNCRIP TIMM21 MCMBP CDCA2 NCAPG GAL KIF14 TMEM64 ANLN BAG5 CDK1 GINS3 MTFR2 DUT HADH ZIC5 CDC7 AURKB NANP MAD2L1 SMC2 FANCI DSCC1 HNRNPD GFM2 NEK2 ADH1B HELLS RBKS MCM2 CHCHD4 CCNE2 CDC25A SGO2 CDCA5 TIPIN PPP6C PRMT3 ZW10 NCAPD3 UGT2A3 GART MYCN CXCL3 ITPRIP ADAT2 CCNF MIS18A ARHGAP11B AGPAT5 RRM1 UHRF1 PRKX POP1 CMSS1 MKI67 TTK HPF1 KNSTRN TMEM183A HSDL1 DHFR SEPHS1 PRPS1 WDR12 TPX2 CKAP2 CENPU UTP11 KIF20B H2BC14 CCNE1 IPO5 TRMU ZBTB2 BIRC5 SMC6 RRP1B ATAD2 SHMT1 ASPM H4C13 HJURP DBF4 RUMY1 WAPL SUV39H1 MASTL SPC25 BUB1 BRCA1 TTF2 MPHOSPH6 MTBP CENPA SKA2 HS6ST2 BZW2 CENPN UNG POLR1B ATPSCKMT HMGB2 FDXACB1 POLQ NCAPH CDC45 GEN1 LYAR NFIA KIF26A GCSH ADH1C ANP32E MARS2 KNTC1 TRMT1L RFC3 RAB3GAP2 CEP55 NDC80 MCMDC2 SLC16A1 NUSAP1 DEPDC1B HOMER1 DNA2 UBE2C TXNL4A TICRR PTCD2 SKA1 GINS4 RACGAP1 ADSS2 PIF1 CDCA8 NHLRC1 SLC1A4 CDKN3 OIP5 POLE2 PSPH RRM2 SACK1D BLM NOTCH2 LRP8 SIAE CHAC2 MIS18BP1 BLMH E2F3 NUP35 PIGR SMC4 RPIA CNOT10 KIF11 AURKA METTL21A SI DMBT1 BAG2 MND1 KNL1 SULF2 STMN1 CASP1 FANCD2 SKA3 PLAU PBK BUB1B FAS MSH2 C1R USP1 WDR36 IDH3A TMPO MCM6 PNLIPRP2 PTPRO IRF8 REG1A KIF2C TCF19 TYMS MAGOHB LDHC CHP2 SLC18B1 BORA TIMM8A CHSY1 NAA50 LAP3 ZWINT KIF4A IQGAP3 ASF1B HBS1L DIAPH3 RAD51 CHEK1 GTSE1 HAUS5 CDC6 DDX52 DCLRE1B SHCBP1 PANK1 ARHGAP11A RUMY4 SPC24 CAMLG RUMY3 AP5M1 CHAF1A CCNA2 LTV1 EPN3 ABCC4 NUDT21 DEPDC1 DLGAP5 PLK4 MCM10 RAD51AP1 XRCC2 SAE1 PDP2 TTL GSTCD ADH1A AGPS H2AC14 MELK POLD3 EIF5A2 H2BC11 TBC1D31 FAM111B PRORP SASS6 CLDN2 EPHB1 DTD2 CCNB1 ECT2 RAD51C NDC1 CBR1 FANCA ECHDC1 MYB DTL MCM4 TOP2A CENPH DLAT SASH1 E2F2 LDLRAD3 ARID5B LYRM7 LSM5 FKBP5 NCAPG2 TRIM37 ASXL1 PARPBP CENPI MCM3 DCAF13 PCLAF SRPK1 GP2 CBX5 RMI2 ALDH1B1 CTPS1 SEMG1 SNRPD1 POGLUT3 FEN1 EXO1 POLR1E H2AC13 GJB2 MCM8 ABCE1 PSAT1 CLSPN HMMR GMNN PM20D2 H3C2 KIF23 PDSS1 PRC1 NOX1 GINS1 RUMY2 TRIP13 VRK1 CPS1 SPTBN1 PCNA C4orf46 ORC6 GPN3 OPA1 GPD1L LCORL
Column: 41586_2026_10705_MOESM3_ESM.xlsx-Table_S11-Unnamed_14

Genes (159): CCDC15 RRM1 DENND5A TCF19 DCLRE1B CENPN CENPM RAB11FIP3 SACK1D SPC25 SETD7 STIL BUB1B-PAK6 EXO1 PTGDR CYP1B1 TK1 VANGL2 SLC24A3 MCM10 FUT1 CEP78 PMP22 CHEK1 SEMA4D NCAPG2 FANCA ESCO2 CLCA2 RBL1 HELLS MAD2L1 NRM TFPI IQGAP3 DHFR PRSS21 BRCA1 RAD51 ELAVL2 RETNLB KIF11 C18orf54 PMCH PRIM1 UBE2T STXBP1 WDHD1 CNTLN FANCI NCAPG PKIA SLC4A7 MDFIC HS6ST2 USP13 ZNF367 DSCAML1 PLK4 SORBS1 RGS10 CCNA2 GTSE1 NUSAP1 MCM7 CBFA2T3 CTNNAL1 TROAP MCM2 CDK6 GINS2 CENPI FEN1 FIGNL1 IL17RB NAP1L1 NUP210 ARL13B FANCD2 ULK2 AS3MT VRK1 GINS1 OIP5 CDT1 STOX1 SLCO5A1 AURKB CDC25A SYNE1 NPHP1 SLFN13 DOCK10 CDC7 KIF14 CDC6 RFC3 CENPK TYMS PRC1 WDR76 MYCN ERCC6L CCNB1 SMC2 E2F7 CENPH SNX10 PDGFC PSAT1 EIF2AK4 MTBP KATNAL1 MCM6 CDR2L BUB1B LRP8 KIF23 CHAF1B ATAD5 ECT2 RNASEH2A CHRNA5 KIF18B SESTD1 AQP3 NEIL3 CHRNA3 CKAP2L UHRF1 DHFR2 CDC20 DUSP10 NEK2 ANLN CD200 RRM2 RAD51AP1 BUB1 ROBO2 PBK E2F8 ERG RAD54B MSH6 DEPDC1 POU2AF1 SLFN11 CACNA2D2 FRZB BIRC5 PAK6 CELSR1 CD44 TACSTD2 TOP2A DSCC1 KNTC1 SAMD5
Column: 41586_2026_10705_MOESM3_ESM.xlsx-Table_S11-Unnamed_15

Genes (64): FAM216A SLC7A8 ITGA9 CST1 KCNJ2 ETS2 CYP4X1 PTCH1 LRIG1 PROX1 MME SACS TENT5C OXGR1 KCNJ8 PRSS23 SLC16A10 SLC12A2 SMOC2 ZNRF3 HAS2 LGR5 ASB4 APCDD1 CADM1 CEMIP NAV2 CDCA7 RGMB SP8 PTPRO IGFL2 ABCC4 SP5 NKD1 SOX4 CXCR4 TSPAN5 CACHD1 ASCL2 LYZ CDK6 CHI3L1 AXIN2 ZNF704 EVA1C VSNL1 PPP2R2C FAM43A SLC28A3 LRP4 DPEP1 FREM2 BAMBI RTKN2 TNFRSF19 MYRIP FRY SOX2 AMACR FGF18 KREMEN1 LEF1 NRXN3
Column: 41586_2026_10705_MOESM3_ESM.xlsx-Table_S11-Unnamed_19

Genes (1217): DGKA NAIF1 ARHGAP29 SEMA3C EGFR SUMF2 CLN5 LITAF TBX3 PARD6B BCOR C5orf52 PDCL3 VOPP1 ANXA3 DUSP14 CLCF1 RHOC HSH2D PPP4R1 CPEB2 ROCK1 AFMID DOT1L HCFC1R1 MAGI1 S100A13 PSPH DDHD1 LRRC58 FAM107B PACSIN3 LUZP1 WSB2 ARPC2 SH3RF2 ARC HERC6 FAF1 STRN3 ZNF143 EFHD2 CDKL5 ANXA7 TSPAN4 BCL2L1 RAI14 RAP2B RASA2 PHF19 MYOF RAPH1 TGFBR2 GADD45A HEBP1 TNFSF15 DEPDC7 JUNB PYCR1 TSC22D2 MAFG TTLL1 DHRS13 DUSP18 SHISA5 OTUD3 CCDC163 MAP1LC3A CAPN5 C6orf141 ACOX2 AGFG1 ACTN4 DERL3 CAST FAM13B SUOX STK17B FRMD4B SH2D4A AKAP13 ST6GALNAC4 KRT9 RHOV DOK7 LMNA CRIM1 EIF2S2 HSD17B2 PFKFB3 VASP CAPN2 VANGL1 TSPAN8 CORO1C BBS4 SERPINB9 GNGT2 GPATCH1 TMEM116 ALDH7A1 NDEL1 CLIP1 NUDT18 PRKCD PDZK1IP1 FOS RASSF7 TOR3A CLASRP TBC1D2 POLB SLC39A4 TM4SF4 MTHFD1L NXNL2 TMEM43 KRR1 CDR2L CLIC1 ANO1 ARFGAP1 TRIB1 ATP6V1B2 MACC1 MTHFR AP2M1 JUN SIRAL1 LAMA3 RASGRF2 PLK3 WTIP RHOU REL ILDR1 CERK MYO9B CTBS KIFC3 ATF5 TLN1 MARK4 PLCD3 MEF2D PEAR1 SLC7A3 LIAT1 MXD1 MYO18A ZFP36L1 CRELD2 ARID5A CAPN13 PKD1L3 OSBPL3 HPRT1 MED13 TRPM6 HGSNAT PLCD1 IARS1 TGIF1 STAT3 KDM3B CCDC50 XAF1 P2RY2 INPP5A MVP PRKRIP1 TCEAL7 UBE2G2 NR4A1 DUSP9 NPHP1 ACTN1 WFDC2 LPCAT4 SPMIP3 GLCE SGCB DLG1 SLC6A14 KLF4 SLC10A2 MLKL GPRC5A MBD2 OXCT1 CDKL2 GSS PLEKHG3 ZCCHC9 BCL10 LDHD PIP5K1A TMCO1 HK2 PAG1 SECISBP2L EXOC5 SH3TC1 LORICRIN TTPAL DUSP1 CHRNB1 NBL1 MMP23B SYT8 YWHAG PAWR PPL CGNL1 RIT1 RWDD4 CLDN25 HSPBAP1 DAAM1 ST14 ELL SUSD1 POLR2C EPN3 CHLSN FGD4 PLEKHG2 WIZ RALGAPA2 MYO5B ATG16L2 ADCY9 PPP2R2D IFRD1 BLNK ANXA1 PMAIP1 SAT1 S100A6 TMEM181 C8orf58 LAMA5 MED26 PHGDH SEZ6L2 ABHD5 HDAC7 RNF13 FBXW9 MYO1E RAB33B ARHGDIA ST3GAL6 P2RX2 ITGB6 AMOTL2 AP2B1 FKBP11 FLII TAX1BP3 APOBEC1 SPDYA SNTA1 ZCCHC10 MOSPD2 PWWP2B PIM1 PRMT2 SLC25A33 SYTL5 KLF3 ZFAND2A PTP4A1 KPNA4 KREMEN1 PTRH1 S100A14 POLD4 PKP4 THAP1 YY2 TRIM47 ADRM1 VLDLR RAB22A ATP6V0C FLOT1 EIF4E3 GSN NEDD4L SNUPN CASP8 ZSWIM4 PRKX TMEM150B FGFR3 VSTM2L DUSP8 GJB3 RLIM JDP2 PPIC AREG BMP8B RHBDL1 VGLL3 HK1 TM4SF1 ODF2L ADAM8 VNN1 ABCC1 LIPH PLXNB2 PTPRD TAOK3 MYO1D FLT3LG IFNGR1 TNK2 SPAG9 WDR47 FAR1 ANGPTL6 CSRP2 TINAGL1 TUBB2A HSPB6 AGRN USP46 SPSB2 NUP42 TTC22 SLC22A15 EDN1 MTMR4 F3 ENDOD1 SLC67A2 GRHL1 LRRC8D YWHAH ENO3 SASH1 ADAMTSL5 PLAT NHSL3 MED10 RPS7 RAB3GAP2 CEP350 DDIT3 C1orf53 IFIT2 VCL SIK3 SEMA3B AHNAK NBEA FLRT3 PPFIBP1 TEAD4 LRFN4 DBNDD2 RND1 LAMC2 METRNL SLC44A2 H6PD RASSF3 TMEFF1 CYP2W1 XPNPEP2 SERGEF SPIRE1 SKIL MNAT1 HIVEP2 ZC3H11A PHLDB3 CYB5D2 ATRN ADAMTSL4 MSLN STEAP2 HDIP1 MIDN CTTNBP2NL CIDEC PIK3C2A DTX3 TRIM16 TOR1AIP2 EPDR1 TPM2 KLRG2 DTNB PHLDB2 UBASH3B CCL20 FGD3 TREX2 CTNNAL1 CLTB SGTB NID1 TNFAIP3 NPAS2 PRPS1 C18orf54 IMPACT SLK NCOA7 SLC35F5 ARNT2 NCOA4 TLCD1 PRNP SYT16 MPP1 KDELR3 MAP3K3 MTM1 EPRS1 CSNK2A2 CD2AP CCDC24 MAPK11 AGPS NUCB2 C6orf132 IER3 HPSE NT5C2 GTF2F1 FLOT2 CLU RRAS TRIP10 IMPDH1 RAB21 MIER3 PSCA ACTG1 MTAP ACVR1 LATS2 AFF4 UTP23 HERPUD2 HSPA1A TMIGD1 LMO7 FLNA HDGF JUP SPRY2 DSP ITPK1 RIN1 KLHL22 ASCC3 SHROOM3 EMP3 PFDN1 DYNLL1 EID2 MAEA SLC23A3 TUFT1 CYB5R1 ABCC5 S100A10 NPLOC4 NR6A1 RAB32 RAB31 PCOLCE KRT19 TNFRSF12A FCHSD1 ROCK2 WDR26 TANC1 PRMT2IP CTNNA1 STK32C ECEL1 C1orf116 HS3ST1 STK10 LMO4 RSAD1 OASL MBP CDK20 C5orf63 TPM4 KTN1 PDP1 SLC7A11 KRT8 SERTAD1 AP1S3 CWH43 KCMF1 UNC5B SYNJ2BP PAM16 NRIP3 WDR1 UNKL ID1 SLC25A48 KLHL18 NFAT5 PKP2 KRT23 CHMP2B ALPI PPP1R12A CCNG2 RNF19A RIN3 SMAD7 ACSM3 SRPK2 TRAF4 CHST4 DGKE SLC45A3 ADPRH TACC2 NIPAL1 LONRF3 USP53 PALLD PRRG4 PPFIBP2 PMEPA1 LRRFIP1 DAXX CLCN6 CPOX PTPN12 TATDN1 IQGAP1 RABGEF1 MTHFSD SFN PPP1R15A RAB8B SLC2A1 TRIM27 RIPK3 PTPRR CA13 MYL12B ASAP1 RPS2 PGAM5 MTHFD2 GRB10 ZAN CHAC1 RBMS1 SH3GL1 ID3 ITGB4 TMSB10 RASGEF1B SEMA6A S100A16 SMAP1 PLEK2 TRIM15 STEAP1 KDM6B HMOX1 MANBAL TAF4B ENPP3 ADA CXCL16 ZC3H3 HSPA5 PRR13 RHOB RHOD SMURF1 RHPN2 BICD2 PRND ABCC3 RRAD PSAT1 RBM18 EIF1 STON1 POLR2K NSUN6 FUT1 GALNT3 ZNF48 PTPN14 TRIM26 LAMB2 NIPA1 MED15 PTPN23 MAN2B2 HSF2 SPECC1 RAC3 WWC2 TUSC3 ABL2 IGF1R PERP NPFF MBNL2 SIVA1 RAB35 AKIRIN2 SAMD4B SCCPDH MEF2A GDF15 MAML1 ZNF185 TRIM40 AP3M1 WSB1 OTUD7B RHEB EGFL7 PTP4A2 WDR81 ADAM9 SNAP47 ARL17A PLAUR FBXO24 CALU RHBDD1 TES WASL ARHGAP40 ARHGAP23 SLC39A13 CAPZA2 TCEAL8 SLC5A10 TBC1D15 PRKCE DUSP4 RAB25 WASF2 ZNF446 TCP11L1 ARHGEF5 SGK2 ATG9B DUSP5 EPHA2 CYP20A1 TMEM125 TMEM62 TRAPPC6B PHF10 GDA MPZL3 PDCD6IP ZBTB4 LRRTM2 CCDC85B GLIS2 F2RL1 NEU1 ZNF605 ANXA5 AGTPBP1 AARS1 SLC6A9 PLEKHN1 KLF9 GGTA1 CCND1 DCBLD2 LHFPL2 CIMIP3 POLM LDLR IRAK2 CSRNP1 PPP1R2 AGPAT4 TTC16 CDK17 LAMB3 MANF NAB1 TMSB4X ILDR2 IPO11 PLXNA1 HSP90AA1 PHLDA1 ZMYND15 RHOF DRC4 CRYZ PTK2B COQ10B TP53BP2 S100A4 ACBD3 MAD2L1BP ZDHHC21 MYO7B BCAT2 STX11 ABHD4 OMP PAFAH1B1 UBA7 ITGB1 XIAP ITGAV LARS1 NCEH1 DUSP3 DNAJB2 DUS4L SLC44A4 ERRFI1 GCH1 NKX6-3 VSIG10 CDC42EP5 JUND LRRFIP2 KIF1C SYDE1 MED27 GLIPR1 BAIAP2 C1orf115 CLCN5 PTPN21 FHIT ZSCAN20 ZMPSTE24 PGAP1 MGAT4C MACF1 ERCC1 TAGLN2 NOP58 TAOK1 FADS3 TPM3 SORBS2 PHKA1 FABP3 HYAL1 PGAP2 SHMT2 CHIC2 OSBPL5 KRT18 SNX8 ASNS SLAMF9 AHDC1 CDH16 SARS1 CLCN7 KRT14 AVPI1 TSPAN12 SOCS5 CDON WBP4 PARP4 FAM149A TRIP6 GAS2L3 AHNAK2 CXCL10 BCL3 PPP2R5B PACSIN2 GTPBP2 TJP1 USP31 SPRY1 CLDN12 SLC38A7 BTN1A1 DNAJC5 TRIB3 YWHAZ GPT2 HMGN1 WIPF2 PMP22 ADM KCTD10 SLC7A1 IFT81 KRT16 ECT2 DMTF1 DCP1A LY6G6D EDN3 CARS1 SH3BP4 ZNF189 EXOC6B NT5E RPS6KA4 BRSK1 ATP11A PHLDA2 ATF4 PSMD2 HBEGF TMEM106A APAF1 STAG2 FAM43A ATXN1L OPN3 EAF1 CDKN1A RAB11FIP4 CTTN TSPYL2 BEX2 NRAS AAK1 ESYT1 CDCP1 TSC22D1 NUB1 SERTAD4 SSH1 MLLT6 JAG2 ARHGEF17 CAP1 GNB5 PTPN9 MEX3C PARL PAOX ADAP1 TLE4 RAB12 PML SYS1 TNFRSF21 TLN2 SYT12 GARS1 EHD2 FNIP2 OSTF1 PCSK6 CTIF ZDHHC18 CCDC112 RUMY1 RRAS2 CNKSR1 FHL2 BYSL SBDS GNAI2 PLSCR3 EREG CLIC3 SUSD2 XK APRT SLC26A11 NEK8 PXMP2 PDZK1 ID2 NLN LRRC8E MCL1 TNFRSF10B TADA3 PLD2 PHKA2 TMT1B SLC9A2 SDF2L1 TRAK2 PLAU FBXW11 LDLRAP1 UBA3 CFL2 DYNC1I2 CEP290 ZFP57 ACOT9 EMP1 ISG20 PDE4D ABHD2 ARHGAP22 CYP1A1 SERPINB1 SLC12A4 MAFK SMNDC1 MYADM CNOT12 FOSL2 PAQR8 KCTD9 ALKBH2 MYO15B PLEKHH3 SH3D19 FKBP9 TMTC2 DOCK7 HPCAL4 PDLIM2 IER5 EPO RNH1 USP25 KRT7 ARF6 SLC31A2 HIC2 PTPRJ MOB3A RTN4 ZNF385A AFAP1L1 RASSF1 VARS1 FLNB ABLIM1 MYCBPAP DNAJC21 STX7 TULP2 FAM110C TRIM46 BCAM PPARG KLF6 DSG2 RNF39 RYK VPS37B FGF19 FBL EZR BTC NFIL3 CCDC120 NFATC1 NPNT TBC1D7 IL18BP IPPK SMG7 RAB23 UBE2F RCE1 ARL5B ARHGAP19 TRIM8 ACTA1 PMEL PRKCI KREMEN2 NFKB2 ATF3 CAPG TARS1 OSBPL9 FIP1L1 SRC SNX16 C1orf50 IKBIP PAK2 ZNF593 SAMD9L FZD7 SNRNP27 NARS1 F11R SERPINB5 ITPRIP ARID3A PYCR2 C19orf33 TMC7 VEZT MYO1H YBX1 TJP2 KIF3A KIF23 CEP63 SLC25A43 ZWINT GIT2 DAPK3 LRRC66 SPON1 CCDC122 ARHGDIG FGD6 RELL1 DDX60 HGS SDCBP2 CDC42BPB CDC42SE2 DOCK9 ARL6IP5 SEC23B TNFAIP1 EIF4EBP1 MBOAT1 GNL1 PLCXD2 PARVA ALS2CL MYH14 LGALS3 EML2 ATP6V0A1 SLC25A4 CISH WWC1 TSPAN9 SBNO2 YAP1 PC RNF208 CRLF3 CGN CLDN4 PARM1 CCDC68 RCN2 PCYT1A LAMC1 CLN8 ITPRIPL2 CNN2 SLC35E4 CAPN12 ASAH1 EPHA4 CLIC4 MTMR10 NSF SOCS6 KRT17 PKP3 ESYT2 CHST11 GJB4 KCTD11 ZBTB37 AMOTL1 CD7 INF2 LMF2 DDR1 UAP1L1 STBD1 LYNX1 PLEC BICD1 EMP2 FZD6 TMEM140 ARHGAP1 CAMSAP2 FOSL1 CENPT GSDMD ELAC2 SNRNP35 RAP1B TMEM131 DLK2 ACSL4 FNDC3B RAB17 SP2 CXADR SLC9A4 IFFO2 EGR1 CORO2A TGM1 B4GALT1 SHB CRIP2 IL1RN BMP2 RDH10 PODXL ALDH1L2 PFDN4 RHBDL2 PLEKHF2 WWTR1 BLZF1 LIMK1 SLC5A9 FBXW4 ZFP37 CRB3 C15orf62 ADAMTS15 IL33 IGSF9 OCLN SLC38A2 CDH1 CD276 KRT80 RELA PSMD4 ITCH SEMA4B NCDN BRMS1 MAFF PBX4 UBA5 MAB21L2 TOM1L1 S100A11 MAPRE3 TPM1 CHKA MDFI ULK3 SENP6 MPHOSPH6 RAPGEF2 ADM2 KLF16 INSL3 MYO1C KHNYN RHBDF1 SACK1H MICAL2 PLCE1 ACTB STAM RIOK1 PRSS23 ALG12 MRC1 MAPKAPK2 ANXA2 SACK1G S1PR2 ANKRD35 PPP2R2A BMP8A ADSS2 ATP2B1 HAX1 KITLG PAM SLC22A23 GADD45B SH3GLB1 KCTD3 SQSTM1 NSMCE2 UNC13D SLC4A11 PRKAB2 STC2 CA2 KRT20 HLCS WNT7A FAM50A ATP2A2 TAF1B DUSP10 TLE6 SMTNL2 NFKBIB CNTNAP1 SPRYD3 GYS1 PEA15 UNC119 DOCK11 THNSL1 TBC1D10A
Column: 41586_2026_10705_MOESM3_ESM.xlsx-Table_S11-Unnamed_20

Genes (22): CCDC80 PTPN14 ANKRD1 AXL ASAP1 LATS2 FOXF2 FJX1 IGFBP3 CCN1 ARHGEF17 GADD45A TGFB2 CRIM1 RBMS3 AMOTL2 F3 MYOF DOCK5 NT5E NUAK2 CCN2
Column: 41586_2026_10705_MOESM3_ESM.xlsx-Table_S11-Unnamed_21

Paper: PMC13518220
